Paper: PMC6594141
Gene lists read by software from the paper's tables and supplementary files (Rummagene). Names were converted to human gene symbols, whatever the organism studied; row order is not kept.

Column: PROS-79-1032.nxml--Unnamed_1
Caption: proteins (n = 263) that were identified in EVs from normal prostate (PNT2C2 and RWPE‐**1**)  Proteins that were significantly differentially expressed between extracellular vesicles (EVs) from prostate cancer (PCa) cells and non‐PCa cells7 compared to MS‐MS protein expression in PCa and NAP tissue13FASNXPO1PABPC1CD9PDCD6IPEEF1A2UBA52BCAMVPS28ACTR3BANXA2UGDHRAP1AYWHAQCCT5HSPA5CLIC1KRT9YWHAEATP1B3RAB10PKM2RAB1AENO1HBBPRDX1ARF1KRT2ATP1B1CTNNB1IQGAP1RAC1PGK1ATP1A1YWHABTUBA1AMFGE8EHD4TPI1KPNB1BSGF11RPARK7AHCYITGA6ACTA2ATP12ASLC3A2CD151CXADRPTGFRNHSP90AB2PHSP90AB3P
Genes (51): HBB ACTA2 PGK1 CCT5 TPI1 ATP1B1 BSG KRT9 RAB1A MFGE8 RAC1 RAB10 BCAM VPS28 UGDH PABPC1 XPO1 YWHAB ACTR3B FASN CTNNB1 ANXA2 UBA52 KPNB1 CLIC1 ARF1 PRDX1 ITGA6 IQGAP1 EHD4 PTGFRN EEF1A2 AHCY SLC3A2 RAP1A HSPA5 CD151 ATP1A1 KRT2 PARK7 PDCD6IP YWHAQ F11R PKM ATP12A ATP1B3 CD9 TUBA1A YWHAE ENO1 CXADR
